Paper: PMC9181158
Gene lists read by software from the paper's tables and supplementary files (Rummagene). Names were converted to human gene symbols, whatever the organism studied; row order is not kept.

Column: jcm-11-03016.nxml--Trautmann_et_al_2015_3
Caption: However, it was incorrectly described as a mutation in the COQ6 gene. The corrected **Table 2**  Mutation screening resultsSRNS/FSGS geneWT1COQ6NPHS1NUP107COQ8BMYH9INF2PAX2NPHS2MAFBLAMB2SMARCAL1MT-TL1ACTN4LMX1BANLNTRPC6TP53RKPODXLDGKEFOXP3LCAT COQ2SubtotalPhenocopying geneCOL4A5COL4A4WDR19COL4A3Total
Genes (5): NPHS2, LAMB2, NPHS1, WT1, PLCE1

Column: jcm-11-03016.nxml--Wang_et_al_2017_5
Genes (5): PLCE1, NPHS2, SMARCAL1, LAMB2, COQ8B

Column: jcm-11-03016.nxml--Nagano_et_al_2020_6
Genes (5): COQ8B, NPHS1, WT1, COQ6, NUP107

Column: jcm-11-03016.nxml--Gene
Genes (26): SMARCAL1, WDR19, INF2, TRPC6, NUP107, WT1, MAFB, NPHS2, PODXL, COQ8B, FOXP3, PAX2, MYH9, COQ2, COQ6, NPHS1, TP53RK, ANLN, LAMB2, DGKE, ACTN4, LMX1B, COL4A5, COL4A3, COL4A4, LCAT
